Source: Rummagene, which extracts columns of genes from supplementary tables. Genes are given as human symbols even where the study used another organism, and not in the table's order.

Genes (8): UCHL1 PIBF1 MRNIP ACTA2 PRKD1 TTN DUSP26 PGM3
Column: biomolecules-13-01566.nxml--Unnamed_0; biomolecules-13-01566.nxml--TAA
Caption: ran a multivariable model additionally adjusting for anti-EBNA levels, RF and hormone replacement therapy (**Table 4**)  Linear regression models showing the covariate-adjusted difference in Log2TAA levels associated with ANA-positivity among controls and among cases, stratified by time to diagnosis aAntigensPGM3TTNDUSP26PRKD1UCHL1ACTA2C5orf45C13orf24

Paper: PMC10669589
